Source: Rummagene, which extracts columns of genes from supplementary tables. Genes are given as human symbols even where the study used another organism, and not in the table's order.

Genes (88): ABR, AGAP1, AMPH, ARHGAP32, ARHGAP35, ARHGAP44, ARHGAP6, ARHGEF11, ARHGEF12, ARHGEF17, ARHGEF4, BIN1, CD82, CDC42, CDC42BPA, CDC42BPB, CDC42EP1, CDC42EP4, CDK5, CDKN1B, CHRM3, CIT, CTTN, DAAM2, DNM1, DNM3, DOCK1, EPHA5, FGD1, FOXJ1, GJA1, GNAI1, GOLGA4, HRAS, HTT, INF2, KALRN, KIF3B, KRAS, LMNA, MAP2K1, MAPK1, MAPK3, MAPRE3, MINK1, MRAS, MYRIP, NF1, OCRL, OPHN1, PAFAH1B1, PIK3R1, PIK3R2, PIP5K1A, PKP4, PLCE1, PRKCI, PRKCZ, PTK2, PTK2B, RAB11FIP3, RAB7A, RAC1, RAN, RAP2A, RAPGEF3, RHOB, RHOF, RIN1, RND1, ROCK2, S1PR1, SIPA1L1, SLC6A4, SLIT2, SRGAP2, SRGAP3, TIAM1, TNC, TNIK, TSC1, TUBB2A, TUBB2B, TUBB3, TUBB4B, TWF1, USP6, WASF1
Column: elife03116s001.docx-0-Gene_a
Caption: expressed predominantly in neuronal tissues (Figure 1—figure supplement 1A and ‘Materials and methods’ and **Supplementary file 1**)  Names and relative expression levels of 286 putative actin regulators. List depicting the expression levels of genes identified in the NCBI search in various tissues of the Human U133A/GNF1H Gene Atlas data set (gnf1h-gcrma unaveraged). Note that values are log-transformed.DOI: http://dx.doi.org/10.7554/eLife.03116.050

Paper: PMC4381785
